Paper: PMC7755886
Gene lists read by software from the paper's tables and supplementary files (Rummagene). Names were converted to human gene symbols, whatever the organism studied; row order is not kept.

Column: fped-08-603654.nxml--Gene
Caption: Herein, we provide a comprehensive update on genetic variations related to pediatric MAFLD (**Table 2**)  Genetic variations associated with pediatric MAFLDPNPLA3TM6SF2GCKR*MBOAT7**HSD17B13IRGMMTTPLPIN1IRS-1ENPP1GPR120UGT1A1PPARGC1AHO-1CNR2KLBKLF6FDFT1
Genes (15): KLF6 HMOX1 PPARGC1A PNPLA3 LPIN1 IRGM KLB ENPP1 UGT1A1 FDFT1 CNR2 HSD17B13 FFAR4 MTTP TM6SF2
